Source: Rummagene, which extracts columns of genes from supplementary tables. Genes are given as human symbols even where the study used another organism, and not in the table's order.

Genes (8): IL2, IL6, CCL2, IL5, IL7, IL10, IL4, IL13
Column: pone.0165909.s008.docx-0-Unnamed_0
Caption: 7/8 agonist, only consistently induced the specific chemokines, IL-8 and MCP-1 (Fig 6C and **S3 Table**)  Cytokine analysis of Imprime-treated or TLR-7/8 agnoist-treated WB.(DOCX)  Click here for additional data file

Paper: PMC5094785
